Gene lists read by software from the paper's tables and supplementary files (Rummagene). Names were converted to human gene symbols, whatever the organism studied; row order is not kept.

Genes (72): AKAP1, RAB10, OCIAD1, ACBD4, NUDCD3, TMEM33, SMPD4, CACYBP, PEX11B, YKT6, SUGT1, NSFL1C, SQSTM1, NUDC, PEX13, CNIH4, PEX19, PTPN1, UBXN4, NEFL, EXOC4, NUDCD2, THEM6, ALDH3A2, FAAH, CSTPP1, EMD, STUB1, TECR, PEX1, TMEM135, GCN1, PSMD1, PGRMC2, IPO5, BAG2, TPGS1, ACTB, XPOT, ESYT1, VCP, PEX3, PEX16, CDC37, DNM1L, TBC1D15, SURF4, PEX5, LRRC49, ST13, FAF2, TTC1, LBR, IRS4, TXNL1, VAPB, DNAJC7, STIP1, ABCD3, PREB, MFF, PEX14, MAVS, FKBP4, ATP5PD, ACBD5, VAPA, PEX6, CIP2A, PTMA, ATP2A2, HSP90AB1
Column: JCB_201608128_TableS1.xlsx-Summary-Unnamed_2
Caption: Table S1 (Excel)

Genes (1175): ACSL3, SRSF3, SMPD4, PCNP, EEF1A1, FEN1, HADHA, SLK, ISYNA1, SDHA, CORO1B, RBM27, DDX46, AP3B1, PNO1, DDRGK1, RPA1, EIF2S1, MYH10, MYL12B, WDR11, ARPC2, IARS1, RPL23A, TLE3, RPL6, CHD4, YWHAQ, PTBP1, NCAPG, CAPZB, CACYBP, EDF1, CPOX, H2AC8, EIF3I, HNRNPH2, HSPA2, DDX39A, ZC3H11A, C1QBP, VDAC1, ATP2A2, OSBPL8, EPS15, LMNB2, DKC1, PYM1, HRNR, PRPH, GPHN, PDAP1, SND1, EBP, RPL11, FSCN1, JPT1, HSD17B12, PPP1R10, SF3B6, ZC3H7B, DBN1, EDC4, RPP30, EZR, RBM25, WAPL, RPN2, PIH1D1, SEC23A, SPDL1, CFL1, GLUD1, RAB8A, PEX12, UBE2O, SLC25A13, CD2AP, RBMXL2, NUP188, CLTC, GCN1, TRIP6, RAB1B, CAND1, ALDH3A2, MYL6, TTN, IFIT5, RPL19, WDR82, NTPCR, CTTN, TP53BP2, RAE1, LUZP1, SUGP2, RPL10A, PDCD11, TMEM97, HMGN1, ARPC3, RPL8, RPS23, PRRC2B, PREB, COPB1, GTF2I, ALDH1A2, CCT4, SET, ECD, G3BP1, MCM4, CAD, GTF2A1, CSTPP1, CHD5, CCT2, NUP88, LMNB1, SF3A3, CHTOP, GART, SLC25A11, CEP170, HAT1, RANBP1, ZNF622, TAGLN2, SNX1, BAG3, ISOC2, CHMP2B, WASHC2A, KIF5B, SNAP29, NUCLEOLIN, HMGN2, CLINT1, BRAF, CHD8, CCAR2, MEF2D, ATXN2L, SRP68, U2SURP, RBM33, PPP1CA, ELP4, MSH6, VARS1, PSMA5, SMIM12, SRPRB, ESYT1, DDX6, H1-2, DARS2, HNRNPD, LDHA, ACAT1, GPC6, RAB3GAP2, BUB3, EWSR1, ZFR, PABPC4, GRWD1, NUP155, PRPS1, ATP5F1A, TRIM13, CIP2A, DDX3Y, CCT6A, XRN2, ASCL1, PSMC2, EXOSC10, SNRNP200, MT-CO2, RPS24, ADD1, HSPA1B, NUDT21, TPM3, HMGB2, RPL30, PSMD12, DVL2, NAMPT, PLEKHG3, CKB, USP39, H4C11, CDC37, TPGS1, ACTB, GMPS, CBX5, RPL7A, SCAF4, PPP6R3, CTPS1, TACC1, THRAP3, RPL13A, ASS1, GLYR1, CCT5, ANKHD1-EIF4EBP3, VIM, FKBP4, LRRC49, ATXN2, AFDN, STEEP1, CCDC43, FHL1, HNRNPA0, TXLNA, RPL35A, CSTB, MACROH2A1, ACTA1, TARDBP, ACACB, HSPD1, HNRNPM, RSL1D1, LRWD1, TRIM25, POTEI, CDK2, H2AC19, CSNK2A2, RPS17, SUCLA2, NUDC, PGRMC2, EXD2, RPL26, PSMD6, TDRKH, AARS2, CSTF2T, DYNLL2, MTARC2, CIC, PTGES3, CRK, JUN, ACBD4, SFXN1, RPL3, NUP133, EIF5B, SFPQ, PFDN5, SF3B3, DCP1A, RPS27A, DDX3X, AK2, HCFC1, MACROH2A2, HNRNPA3, UPF1, NAA10, TCP1, WIPI2, CCNK, NME1, UBE2M, DCLK1, CDCA8, RAB1A, HDAC1, LYPLA2, PEX3, PRPF19, EEF1B2, CSE1L, DDX42, RPS2, UBA52, TCOF1, PABPC1, RBBP7, MARCHF5, PDCD5, SLC25A4, RPL17, SART1, AHSA1, ANXA7, TNRC6B, DIAPH1, LYAR, CDC123, G3BP2, TUBB4B, PGRMC1, CHERP, TSLIG3B, ACOT1, EIF2S3, ZC3HAV1, ZNF598, SNRPA, TOP1, BCOR, HARS1, SQSTM1, HNRNPUL1, NOLC1, TFIP11, PHAX, SLC2A12, ANP32B, ACIN1, NOP58, PA2G4, ZCCHC8, PPP4C, SAP30BP, CAPRIN1, TXNDC9, YBX1, SLC25A1, VAPA, CDC73, MTCH2, XPOT, CANX, MAPRE1, NME1-NME2, ARFGEF3, COPRS, DNAJB1, EIF6, NOL6, ZFYVE16, EIF2S2, ELOVL1, STMN1, PITPNB, RIOK1, UBE3B, HNRNPDL, PEX6, HELLS, ALYREF, H2AC14, SLC25A3, AIMP2, SF3B1, POLDIP2, PPP2CA, SNRPD1, IRS4, ANXA2, PALD1, PMPCB, RBM26, NUP98, GTF3C4, TPM1, PNN, ACLY, ELP5, UQCRC1, RPL36, TUBB2B, PCBP2, KIF20B, NOP2, ARF4, TFCP2, TOP2B, CDK9, EIF4B, PHIP, PSMD4, RACGAP1, MATR3, MKI67, CFDP1, SKA3, RBM39, RPS18, UCHL1, HSPB1, MTREX, H3C7, CDK13, PDLIM5, CPSF2, AP2B1, RPL9, RAB21, PKLR, CSDE1, IMPDH2, STRAP, NUMA1, RTCB, SUGP1, IL17D, MCM7, IGF2BP1, KHDRBS1, PLK1, LUC7L3, PSME3, PPP4R3A, PPIA, SAFB, SERBP1, TUBB, PSMC6, EIF4G1, SRSF1, COPA, PPM1G, ACP1, PRPF40A, RACK1, PSMD2, ATP1A1, EIF3B, KDELR2, HSPA6, RPS7, CCNT1, FAR2, TRIR, CDV3, RPL7, UBE2N, PSPC1, MYO6, FBL, HSPH1, RPL4, U2AF2, SUPT16H, KHSRP, MASTL, MAP4, STUB1, ISOC1, EIF5AL1, FHDC1, SERPINH1, WDR36, FAAH, RBMXL1, GNL3, PFKL, PTPN1, SLC25A6, XIAP, DDX21, ETF1, RBBP4, H2AC1, CORO1C, WDR70, FIP1L1, PRRC2A, ABCF1, EPPK1, MRTFB, PDHA1, DNAJA2, TOMM40, DPM1, DYNC1H1, VBP1, NUDCD2, TMEM33, H2AC21, USP7, PSMD1, NELFE, SMARCA5, RTN4, UBE2E1, RBM12, ECH1, ARID3B, TSR1, SMARCA1, CYB5B, BLTP2, GAPDH, ATAD1, ARF1, TRAP1, SNRPA1, CDC5L, ABCE1, RBM14, DNAJC7, TP53, MYBBP1A, PDE8A, CCT8, CEPT1, PMFBP1, OGA, MDC1, THEM6, NOSIP, YWHAB, PEX26, WDR33, PSMC3, ENO1, USP30, CKAP4, RAB5C, RPS6, PHGDH, ILF3, STAU1, SLC1A5, ABCF2, SF3A2, HSPA4, MTA1, NACC1, RHEB, LARP7, PPA1, ILF2, DNAJA3, NUDCD3, YTHDF2, MT-ND1, RPL12, MAT2A, ARPIN-AP3S2, RBM10, RPL38, GAPVD1, PSMC4, TIPRL, OCIAD1, WASHC2C, RPS15A, NOC3L, PRMT1, RANBP3, RAN, XRCC5, H2AZ1, PFAS, BUB1B, GLMN, TUBB8, HSP90B1, CUEDC2, UTP4, TUBB6, RNPS1, PCCA, RPSA, CHMP5, GTF2F1, SNRPD2, TMEM135, MFF, DPYSL3, MYH11, DNM2, ESYT2, EP400, PTPN13, CAPZA2, DHX9, PRDX6, EEF1D, HSPA9, RGPD8, NUMBL, RANBP2, AFF4, RPLP0, SRSF7, PRDX1, CAP1, AP3B2, CCDC124, ST13, UTP14A, RAB14, PFKP, BAX, YWHAZ, PSIP1, FAU, PDLIM1, SLC25A10, HNRNPA1, HDLBP, KIFC1, BRD4, NUP93, PRKDC, BRD3, KIF11, RRP1B, ACBD3, TARS1, YWHAH, ACTA2, ARFGAP1, HNRNPAB, RPL27A, EFHD2, RCC2, HMGA1, RPN1, PRPF8, SRP54, PSMD11, YBX3, RPL27, TMPO, VDAC3, CALM2, IGF2BP2, CS, DARS1, CFAP20, PEX16, H1-3, MIF, KLHL26, PSMD8, KPNA2, GLRX3, FLNC, MCCC2, EIF4E2, WARS1, NACA, SRSF10, ACOT7, UBE2A, BAZ1B, EIF4G3, RPL24, AHNAK, LUC7L2, MAP1B, PRDX3, HNRNPF, EMC2, KDELR1, RANGAP1, KPNB1, BAG2, MAPRE2, NDUFA10, ACTN4, CALD1, EIF2A, TPM4, BTF3, RPS12, WWOX, MCM6, RPL39, U2AF1, SIN3B, PHB1, SPART, BCAS2, MED1, APEX1, GIGYF2, SEPTIN9, KDM3B, SUGT1, NCAPD2, UBAP2, PCNA, RBM3, LARS1, RPLP2, ATP5PB, PARP1, TJP1, DDX50, CLPTM1L, RAVER1, EEF2, VDAC2, EPB41, RPL5, H2AC11, ELAVL1, FARSA, BLVRA, PEX1, RPS16, TAF6L, WIZ, UBE2J1, ALDOA, ACBD5, UHRF1, ALG1, PTPN11, CISD2, EIF3F, EEF1A2, PPP2R2A, XAB2, TIMM23B, FXR1, RPS19, HBA2, CORO7-PAM16, RALY, LRRC41, HNRNPC, PRUNE1, AKAP1, SRSF11, MAP7D3, AHCTF1, VCP, PRMT5, RPL14, COPG2, RPAP3, HSPA8, PAPOLA, BAZ1A, CSNK2A1, PEX11B, VAPB, DNMT1, FAF2, OAT, CKAP5, RAI14, AFG3L2, LBR, EIF5, TBL3, KLC1, H1-4, EEF1G, SYAP1, DLGAP5, IPO9, RPS14, DRG1, H1-10, PRRC2C, STT3A, DEPDC1B, CHAF1B, NONO, RRP12, RPS25, APBB1, GALK1, SNRPF, RPL26L1, NSFL1C, RAB35, BCAP31, ATP5MF-PTCD1, TAF7, YKT6, XRCC6, SRM, EIF4G2, DPYSL4, CAPZA1, HNRNPL, HDGFL3, SARS2, SRSF2, ZBTB33, RPS27, IMPDH1, RPS27L, ELP6, HNRNPU, SLC16A1, NAT10, HSPA1L, TBC1D15, SIRT2, CCT7, ORC2, PEX13, RPL18, COX4I1, SON, EEF1E1, RPS10-NUDT3, LEMD3, PPP2R3A, RIF1, BIRC6, HPRT1, PRDX4, RPS4X, DSP, DDX39B, MORF4L1, SCML2, TOR1AIP1, GTF2E2, VCPIP1, PKM, LRRC59, YWHAE, HSP90AA1, ERLIN2, LENG8, CSNK1A1L, SHMT2, YWHAG, MARCKS, DHX15, ANK3, RBM17, FXR2, TPX2, RPS3A, DDX17, MRE11, CC2D1A, LARP1, CTSB, PPIH, GTPBP4, PSMC5, TUBB3, UQCRC2, SNRNP70, IRAK1, HSD17B10, NASP, RGPD3, CHORDC1, ACTR3, PEX14, MYH9, RPS5, PIWIL2, RUVBL2, TRA2B, EIF3K, DCAF7, ARID1A, TTC1, UBXN4, EXOC4, NCAPH, ATAD3C, UBA1, MOGS, GPKOW, HNRNPH3, RPL37A, ZYX, SMC1A, NMT1, PPIL1, GATAD2A, HNRNPK, TTC28, C1orf198, PSMD3, DAZAP1, RPS26, SSR4, EIF4A3, SF3A1, PXN, RAB10, RAB7A, COXFA4, KIF23, HACD3, PFN1, RPS8, RAB2B, PEX5, SMC3, DNAJA1, UBE2L3, C11orf58, FUS, NUFIP2, SRRM1, H2BC1, SYNCRIP, RRP1, CENPI, CEP250, PUF60, NAP1L4, CRKL, H2AX, TOX4, RPS13, ADNP, ZNF326, RPL23, TXN, TUBA1A, PAICS, LRPPRC, TECR, PLD3, NDUFA9, HNRNPR, XPO1, STIP1, GNAS, NME2, NSA2, DVL3, HDGFL2, RAB2A, CPSF3, RPL21, PEX19, RPF2, SNRPN, ATP5F1B, SNU13, CUL4B, HSP90AB1, PCCB, DNM1L, DNAJC11, RPL22, AHCY, RPL35, CHAMP1, THOC2, EIF3G, CDCA2, RPS9, JMJD1C, SRP14, AASDHPPT, SAFB2, SSB, RECQL, POTEJ, H2BC5, RPL34, TIMM50, SYNJ1, PDHB, CCT3, ATP5PD, CNIH4, NCK1, NEFL, SNRPG, GLUD2, LMNA, HDAC2, SEPTIN7, MTX1, MAVS, SNRPD3, YTHDF1, UBE2I, WDR43, FLNB, CNN3, PPP1CB, WDR75, PSMB4, DPYSL2, PPP1CC, PPP2R1A, STAT3, MCM3, PFN2, CDIPT, RRM2, WDR41, CUL4A, RPS11, CIRBP, LDHB, PCMT1, PRDX2, MTA3, SF3B4, ATP5PO, CCDC86, RARS1, SEPTIN11, FLNA, HNRNPH1, GEMIN5, ALDH18A1, SPAG9, TOMM22, EIF5A, TUBA1C, NUP153, DDX18, UFD1, NEK9, NUP214, DBNL, NMT2, MTA2, MRTFA, ATP5F1C, DPYSL5, MAP1A, YLPM1, RPL10, ACTBL2, PHB2, FTSJ3, PSMC1, SULT1A1, RPS28, GSPT1, RPS3, ECHS1, RCC1, ADRM1, CRNKL1, COIL, SURF4, SF1, ACTG1, IPO5, PPP2R2D, RBMX, ABCD3, EPS15L1, UTP15, TXNL1, NSUN2, EMD, SNRPB2, IMMT, EIF4A1, GNL2, CPSF7, LSM12, USP15, SF3B2, DDX1, BRIP1, DHX29, NUDT5, MCCC1, SEC61A1, RPL31, HMGN3, SEC22B, EPRS1, EXTL3, EMC1, ATAD3A, PRIM2, DMAP1, TAF15, TPR, NPEPPS, PC, NIFK, RPL15, RPL28, PTMA, POM121C, CPSF6, GATAD2B, CBR1, YARS1, RPS15, SLC25A5, HNRNPA2B1, CBX3, SART3, RPL32, ADD3, SHTN1, SKP1, ACACA, EPB41L2, PAK4, RPL29, NAP1L1, CBS, MCTS1, ACTR2, TUBB4A, CDK1, TUBB2A, GYS1, IGF2BP3, TOP2A, UBB, UBAP2L, HLCS, XRN1, RTRAF, RHOB, UNC45A, IPO7, RUVBL1, RPL13, DDX5, ACOT2, SNRPE, TUBA1B, EFTUD2, BANF1, PDIA6, HSPA5, KDM1A, BCLAF1, SSRP1, SMOC1, ANKRD17, MTR, DLD, FASN, NOP56, TRIM28, PCBP1, STX8, SNW1, MCM5, PYCR2, ANKS1A, H2BC3, ATG2B, RPS20, UNG, DNTTIP2, BRAP, NPM1, TLN1, EPB41L3, TACC3, TBCB, TRANK1, HMGA2, BRIX1, BMS1, ARCN1, TUFM, EIF3CL, MTHFD1, EIF3A, RPL18A, ETFA, EIF3C, CDC42
Column: JCB_201608128_TableS1.xlsx-Raw_data-Unnamed_2
Caption: Table S1 (Excel)

Paper: PMC5294787
